Paper: PMC5716754
Gene lists read by software from the paper's tables and supplementary files (Rummagene). Names were converted to human gene symbols, whatever the organism studied; row order is not kept.

Column: oncotarget-08-98609-s010.xlsx-Sheet1-Unnamed_3
Caption: were further identified (r > 0.9 or r < -0.9, cP value < 0.05) (**Supplementary Table 9**)
Genes (59): SYT10, TRPM3, MN1, ZNF652, SIK3, USF3, SLITRK5, UNC5D, VAV3, COL12A1, ZNF608, TRIQK, KMT2E, NFIA, SHROOM2, PIK3R1, SCG3, IGDCC3, CREBBP, NFKBIZ, GIT2, PGR, STK32A, SLC49A4, ETV1, RAD21L1, JADE2, TMEM86A, REST, ARID5B, SPIRE1, CPEB4, BIVM, RNF150, FRMD4B, GYG2, YLPM1, ADGRF4, RGL1, MAML2, ATN1, PNISR, HSPA12A, APOA5, LETMD1, MED17, NCOA2, NFIB, FOXQ1, METTL4, ARHGAP24, GRIP1, MAF, CCNT2, KDM3A, BMPR2, MED13L, CNTNAP2, TFAP2A

Column: oncotarget-08-98609-s006.xlsx-Sheet1-Unnamed_4
Caption: receptor signaling pathway (ko04662), and T cell receptor signaling pathway (ko04660) (Figure 6B and **Supplementary Table 5**)
Genes (61): MTDH, DNA2, NFKB1, IPO7, TBC1D31, DHCR24, RNF38, SAFB, SEPTIN10, MTHFD2L, DDX10, GOLGA4, AP3S1, FAM120A, OGDH, CDC25C, ACAP2, BMPR2, ACLY, KMT5B, CEP128, PARD3, JPH1, CAMSAP1, SYNE2, SOBP, HERC1, UPF3A, EHMT1, ZMYND8, RPA1, PATJ, AARS1, RAVER2, OAT, ABCC1, MTHFD1, SRF, MALT1, SPATA13, AHCTF1, MYH9, FAM13B, CCNB1, KTN1, B4GALT5, CEP57, ST3GAL5, AKAP13, CACNA1C, TRIT1, PSD3, VDAC3, TAF12, ECHDC3, TP53BP2, PSMB1, TOP3A, MAP2K1, PIGK, RELB

Column: oncotarget-08-98609-s005.xls-Sheet1-Unnamed_6
Caption: protein signaling pathway (GO:0008277), cytokinesis (GO:0000910), and so on, were enriched (Figure 6A and **Supplementary Table 4**)
Genes (107): CARMIL1, KAT6A, BANP, CNOT11, LMNB1, ST3GAL5, EXOC2, GOLGA4, CDC25C, CDC5L, ATP9B, JPH1, DNA2, EIF4A3, KATNAL1, KTN1, IPO7, TNRC6B, CCNB1, ABCC1, POLH, BRIP1, CACNA1C, OGDH, MED13, MTHFD2L, PARD3, EHMT1, PIGK, ACLY, FOXP1, TTC8, ZNF710, DHCR24, AHCTF1, SPG7, GFOD2, CCDC134, MED1, USP33, RIMKLB, RELB, RERE, NUDC, SEPTIN10, CCT2, B3GALNT2, RHBDL3, TUBGCP4, TEAD1, BMPR2, UBXN2B, TCAIM, TSPAN14, NBEAL1, NUP35, TMEM181, PSMB1, EDEM3, ZNF462, TRIT1, TOP3A, RPA1, ACAP2, RNF38, FAM13B, MTDH, AP3S1, TMEM245, EIF3B, DDX10, SAFB, MTHFD1, OAT, TBC1D31, SOBP, MYH9, VDAC3, B4GALT5, SRF, TBC1D1, HERC1, CNOT6, CEP128, TRPC4AP, MCPH1, PSD3, TRAPPC8, FNTA, RIC8B, MKLN1, AARS1, ITGB1BP1, ANKIB1, UPF3A, BARD1, MALT1, NFKB1, FOXN3, COPG2, ECHDC3, CEP57, TP53BP2, RAVER2, PPP4R1, MAP2K1, DNAJC11
